Paper: PMC12770350
Source: Rummagene, which extracts columns of genes from supplementary tables. Genes are given as human symbols even where the study used another organism, and not in the table's order.

Column: 41598_2025_29506_MOESM1_ESM.pdf-0-Protein_name
Genes (7): C5, C3, C4A, C6, C7, C2, C9

Column: 41598_2025_29506_MOESM1_ESM.pdf-0-Gene
Genes (9): C7, C2, C9, CFD, C6, C5, C3, C8G, CFB

Column: 41598_2025_29506_MOESM1_ESM.pdf-1-MBL2
Genes (10): VTN, MASP2, MASP1, CLU, CFHR1, C4BPB, CFH, SERPING1, CPB2, CFI

Column: 41598_2025_29506_MOESM1_ESM.pdf-2-Unnamed_1
Genes (10): F11, F10, F9, KNG1, F7, F8, F3, F12, F5, KLKB1

Column: 41598_2025_29506_MOESM1_ESM.pdf-3-F2
Genes (12): PLAT, PROC, GP1BA, VWF, GP1BB, PLG, PROS1, FN1, PLAU, FGG, SERPINC1, ITGB3

Column: 41598_2025_29506_MOESM1_ESM.pdf-4-SERPINA10
Genes (7): CTSG, LTF, SERPINF2, SERPINE1, MPO, ELANE, PRTN3

Column: 41598_2025_29506_MOESM1_ESM.pdf-5-NGAL
Genes (9): MMP8, TIMP3, MMP12, MMP9, LAMP2, S100A9, SERPINA1, TIMP1, TIMP2

Column: 41598_2025_29506_MOESM1_ESM.pdf-18-Unnamed_1
Genes (57): SERPINC1, S100A8, CFHR1, GP1BA, C4B, PLG, F10, CPB2, C7, C1QA, F5, C1R, C4BPA, FGA, C2, C8A, SERPINE1, C4BPB, F13A1, F12, F2, F13B, CPN1, C8B, SERPINA10, C5, LAMP2, C1S, CFI, VTN, FGG, C3, F9, CFH, KNG1, CLU, SERPINF2, MASP2, S100A9, MPO, C1QC, TIMP3, C8G, C1QB, MMP9, LTF, KLKB1, C4A, PROC, VWF, SERPINA1, C9, FN1, CTSG, MMP12, TIMP1, GP1BB
